Paper: PMC10238323
Source: Rummagene, which extracts columns of genes from supplementary tables. Genes are given as human symbols even where the study used another organism, and not in the table's order.

Column: 253_2023_12556_MOESM1_ESM.pdf-1-SDS24
Caption: perform the transcriptomic analyses of yeast strains at optimal ancestral conditions (Caspeta et al. 20**1**)  (PDF 5967 kb)
Genes (11): CNOT1 CWH43 GBP2 LGALS3 NUS1 PADI1 PEX19 RIF1 SLC12A1 SMARCB1 SSH1

Column: 253_2023_12556_MOESM1_ESM.pdf-2-REG1
Caption: perform the transcriptomic analyses of yeast strains at optimal ancestral conditions (Caspeta et al. 20**1**)  (PDF 5967 kb)
Genes (13): ATP5PF CDC34 COX20 CYP19A1 GTF2H1 LILRA2 MRPL35 NSMCE3 PEX3 POLH PSMC4 VPS41 ZNF875

Column: 253_2023_12556_MOESM1_ESM.pdf-21-PDC2
Caption: perform the transcriptomic analyses of yeast strains at optimal ancestral conditions (Caspeta et al. 20**1**)  (PDF 5967 kb)
Genes (8): ABCC3 COA1 EXOC2 MRPS28 NDC80 PEX10 PIGK SND1

Column: 253_2023_12556_MOESM1_ESM.pdf-45-Unnamed_1
Caption: perform the transcriptomic analyses of yeast strains at optimal ancestral conditions (Caspeta et al. 20**1**)  (PDF 5967 kb)
Genes (10): EXOC6 GCN1 INO80 MCM6 MMP8 MTO1 RCC1 RTL1 SKIC8 SUPT16H

Column: 253_2023_12556_MOESM1_ESM.pdf-65-PDR10
Caption: perform the transcriptomic analyses of yeast strains at optimal ancestral conditions (Caspeta et al. 20**1**)  (PDF 5967 kb)
Genes (6): BMS1 BTAF1 ELP3 RNF144A SEC62 TADA1

Column: 253_2023_12556_MOESM1_ESM.pdf-132-MLC2
Caption: perform the transcriptomic analyses of yeast strains at optimal ancestral conditions (Caspeta et al. 20**1**)  (PDF 5967 kb)
Genes (21): BTAF1 CTU1 MNS1 MRM1 MRPL11 MRPL28 MRPS16 MSH5 NDEL1 NLRP12 NOP10 NOP2 NOP53 NRG1 NRP1 NUP107 NUP188 NUP93 ORC4 RPN1 SEPTIN9

Column: 253_2023_12556_MOESM1_ESM.pdf-149-SLU7
Caption: perform the transcriptomic analyses of yeast strains at optimal ancestral conditions (Caspeta et al. 20**1**)  (PDF 5967 kb)
Genes (20): ADAT2 ATL1 CSTA DLX2 DUS2 KCNH2 SEPHS2 SLX4 SLX9 SOD1 SOD2 SOFU1 SPI1 SSH1 TAF5 TAX1BP3 TEN1 TIMM8A TRIM21 UBASH3B

Column: 253_2023_12556_MOESM1_ESM.pdf-211-TEL2
Caption: perform the transcriptomic analyses of yeast strains at optimal ancestral conditions (Caspeta et al. 20**1**)  (PDF 5967 kb)
Genes (21): ALKBH8 HEATR1 HIRA METTL1 RNF144A SERINC5 TIMM10 TIMM13 TIMM9 TRAPPC9 UBA3 UBE2H UBP1 UFD1 USE1 USO1 USP6 UTP20 UTP4 WDR43 ZFP36
